Source: Rummagene, which extracts columns of genes from supplementary tables. Genes are given as human symbols even where the study used another organism, and not in the table's order.

Genes (12): ANO6 ANTXR2 CARD9 ERAP1 ERAP2 HLA-B IL12B IL1R2 IL23R PTGER4 RUNX3 TBKBP1
Column: pone.0332049.s003.xlsx-Sheet1-InferenceGeneSymbol

Paper: PMC12422499
